Paper: PMC4884981
Source: Rummagene, which extracts columns of genes from supplementary tables. Genes are given as human symbols even where the study used another organism, and not in the table's order.

Column: oncotarget-07-8131-s002.xlsx-Common_DE-PCGs-GeneName
Caption: 86 lncRNAs as potential tumor suppressors common to these four cancer types (Figure 1B, **Supplementary File 1**)
Genes (306): ERCC6L KIF23 DPT FOXM1 ATR JAM2 TGFBR3 ASPA TIPIN RAD54L TUBB IBSP CDCA7 PLK1 TCF21 SERTM1 CDCA2 PRC1 BRCA2 RUMY1 SORBS1 PAQR4 GINS1 LCN6 ZNF367 LCTL HASPIN CHEK1 PER1 TICRR CA2 CDKN2A BRCA1 H2BC5 CDC45 HELLS CCNF DES TOP2A CDT1 APCS CAD MYBL2 CDH19 RNFT2 FHL1 HSPB6 TTK ADAMTS1 SHCBP1 PTTG1 GPR155 PIF1 HOXA10 PSMD14 ITM2A ASPM MT1M CST2 CKAP2L PSMG3 DDX39A H4C15 PDCD5 SVEP1 IQGAP3 UBE2C HDGF SPAG5 CCR8 ANLN ABCA12 DNA2 DCAF13 SELENOP CCBE1 CENPQ RELN KIF18A SGO2 FANCA LMNB2 CCNB1 CCT6A ACACB SOCS2 BLM GALNT16 PBK ANGPTL1 EXOSC5 INTS7 EIF5 MT1B CTSV CCNE1 CENPA ENO1 FAM24A CTHRC1 H3C8 CPSF3 SCARA5 CENPL SSRP1 CHRDL1 KIFC1 MAMDC2 NEXN MMP12 KPNA2 CCL14 URB2 POU6F1 AOC3 CDC25A H4C6 LIMK1 KIF2C PRELP GHR PGM5 VSIG2 RAD54B H2AC7 RUVBL1 HMMR C5orf34 SLITRK3 CEP55 GINS4 PI16 BIRC5 SERPINA11 HMGCS2 SKA3 MCM6 CNTN1 PTGIS C7 SPDL1 NPY1R MCM4 CRISPLD2 MMRN1 SAPCD2 AKAP12 H4C4 MT-ATP8 FAM229B NEK2 DIAPH3 NCAPG2 NUP107 ECRG4 PKNOX2 FANCB OTX1 TUBB3 IQCN TPX2 CHAF1B FEN1 EFTUD2 MT1A MND1 H4C12 ATIC MELK PDCD2L PITX1 CENPF CDKN3 MT-ND4L ATAD2 ATP1B2 H2AC15 CCNA2 STIL FANCI ADAMTS14 DSPP NABP2 CENPE SGO1 MMP1 KRTAP22-2 GPATCH4 PDZRN4 CLSPN PPAT PHYHD1 ADAMTSL3 PCDH11X EBLN1 DTL TACC3 GPR19 SRPX ZWINT ARHGAP11A PLAU CDCA3 TMEM47 CADM3 NME2 KIF14 ADGRB3 RADIL MT1E TRIM59 GRIA2 MCM3 PMCH MAGEA1 ALKAL2 BORA RACGAP1 KAT6B H2BC12 PTH1R ARHGAP11B COL5A2 ECT2 TNXB MEX3A LYVE1 CLEC3B MARS2 KIF20A ZBTB12 PDK4 STRIP2 AGTR1 SNRPB HS6ST2 CENPU FIGNL1 EPB41L4A CHRM2 LIFR AURKA NTN4 ANAPC16 CDK1 HJURP ADH1A SLC39A12 MMS22L LCN10 CFD SETBP1 CHAF1A NME1 CAVIN2 CENPH PRKDC UBE2T GTSE1 PIMREG EXO1 CYBRD1 DTYMK RAD51AP1 CHTF18 HMGA1 DEPDC1B CDCA5 H4C8 MAD2L1 ADAM33 CENPI DSCC1 FXYD1 RIC3 MT2A SCN7A SIX2 PROZ YTHDC1 DKC1 SRM H2AC16 PPIL1 KIF4A THY1 DNMT1 CCT3 MASP1 EZH2 B4GALT2 LSM2 CEMIP C1QL4 BUB1 TRIP13 TIGD4 H2BC14 CENPW PCNA CHEK2 MT1X SFRP1 KNOP1 XPO5 RNF152
